Source: Rummagene, which extracts columns of genes from supplementary tables. Genes are given as human symbols even where the study used another organism, and not in the table's order.

Genes (1484): GCLC, TGFB1, PPARA, EIF2B2, CCR2, TBCA, TNFRSF1B, HSP90AB1, ANXA2, MLH1, TFAP2B, NTRK2, KCNMA1, SLC6A2, ADRA1B, MPL, ATG5, MGP, PELI1, EGFR, RYR2, AIRE, CAV2, ESR2, CRB1, FCGR3A, PALB2, SOD3, PI4K2B, POMC, ELOVL5, TTR, FADS1, VEGFA, KCNJ1, NPPA, EIF3D, APOD, GPC6, MDM2, KLF4, PSMG2, MYH7, ARHGEF11, OXT, TNFSF15, SYP, FOXO1, PLEKHA7, PLA2G1B, MTDH, ENO2, MYO7A, TSNAX, FCGR2A, SLC25A13, SLC25A4, APOH, PEBP4, BGLAP, TIMP4, DES, NKX2-2, LPIN2, TYMS, EBF1, MX1, CRLF2, MUC1, OMG, TRAF5, MLXIPL, UBE3A, FBXO11, PINK1, TGFBR1, ADM, NR1D1, RIPK2, IGF1, MSRA, IRF3, THOC1, HUNK, IFNB1, PGM1, NDUFS2, NAPG, EMSY, CRTAP, FGFR3, PDGFA, MAPK8IP1, KLK3, S100B, ESS2, NTRK1, TNFRSF1A, TNPO3, LPL, DRP2, LDHA, PAWR, GRIN1, TARDBP, RP2, IL17A, CYP3A5, DTNBP1, ERCC2, PTPRA, FMR1, IGFBP3, CCR3, MMP10, MEFV, PSMD9, SLC6A4, SEMA3F, ALDH2, UBE2B, CDC73, NOS1, SMAD1, ASPM, STX11, TDRD9, ADCY2, ARHGAP31, CRTC2, VAV2, ZNF652, ITGB2, NCOR2, TERF1, RET, ARHGAP45, ITPA, MTMR7, VAPA, SOX18, RIT2, PKP2, FEN1, PDK4, IL12RB1, SLC2A2, SHC3, MTHFD1L, NRXN3, EDN3, BHLHE40, GHRL, PPARD, TACR3, TBX3, KISS1R, EPHB1, TLR4, NDUFV1, GPX3, PICK1, KRAS, TNFSF14, TPM2, PYY, PRICKLE2, ICOS, LGALS1, AVPR1B, BRD1, LIF, ARG1, PPP1R17, CD38, THBD, DDIT3, GMIP, AVP, WRN, ELN, HSPD1, HNF1A, IRF1, ENG, CSK, CABIN1, PER2, ABCB1, CSRP3, TAC3, HSPA4, NR4A2, NECTIN2, HSPB6, HMOX1, EXOC4, TUBB1, XRCC3, SLC9A2, GRM5, AP3M1, FBP1, SOCS1, SCN5A, TOM1L2, CAV3, FBLN5, EGLN1, MMP2, RAPGEF5, UVRAG, MTTP, HTR2A, UCP2, IL4, INSIG2, PTGDR, CACNA1S, AIPL1, CA4, BHLHE41, AHSG, COL3A1, NPPB, CACNA1C, SELENOS, MBP, VDR, PON1, PROS1, APCS, SERPING1, HDAC3, BDKRB1, NPR3, TSC1, CASP3, CKB, CACNA1B, KIFAP3, IL12B, APOE, IFNG, ELMO2, ERCC5, CSF1R, IDE, FABP1, NFATC2, HTT, ITGAV, SIRT1, CD28, OPHN1, RORC, FPR1, IL13RA2, CCR5, PDX1, C5, GRIN2A, TACR2, HRAS, ITGA4, XDH, CHMP2B, CD58, ESR1, SPO11, IL9R, ADD1, IL5RA, OPRD1, EPB41L1, RPS26, UBASH3A, VCAN, KCNH7, ETV5, TBX21, DPP4, LOXL1, NR4A1, FAS, SLC18A2, IFT54, TGIF1, MAGI1, CTNND2, STMN1, OPTN, CLEC3B, ABCC9, CHRM1, PRKCA, PRKAG2, MUTYH, NFE2L2, WHRN, BDNF, MCHR2, DEK, KLF10, GP1BA, YWHAH, GRP, EVI5, ACKR1, GABRG2, SLC12A3, BAX, TNFAIP1, NOS1AP, PTTG1, SCNN1A, SGIP1, CRY2, PPARGC1A, BMP5, ARNT, MRTFB, RAP1A, CASP8, AHI1, ADAM17, TFR2, GJA1, KCNH2, HDAC4, CD19, GSTO2, BUD13, ROCK2, SH2B3, F10, NLRP1, DNASE1, VIP, PPP3CC, PPP2R2B, GABARAP, STAT1, ZNF423, IFIH1, PFKP, ITGAE, RBFOX1, GRK5, MMP9, DCC, CSF1, IRS1, CD3G, STARD13, KCNH1, MECP2, DCTN1, METTL1, CLEC7A, OGG1, ADRA2A, DAPK1, ASIC2, TRPM7, IGFBP1, TNFRSF10A, TLR1, IL12A, RGS6, MCPH1, CNTF, SYK, SELE, BACH2, CCR9, NFKB1, ITPR2, MAPK14, WWC1, CCL11, OPRM1, FLT4, F2, TWNK, CYP3A4, AFF1, APEX1, CMA1, PSTPIP2, ERCC1, CLU, AICDA, TFB1M, RORB, OLR1, LMNA, BMP4, ADRA1D, PTEN, PADI4, PRC1, NES, MEN1, RHAG, PTPRS, IL12RB2, MYBPC3, EPO, CCL24, ELMO1, FXN, CD226, SUPT3H, BCL2A1, RASGRF1, UCHL1, NRP2, ATP6AP2, ONECUT1, SFRP1, ATP1B1, EIF2B5, IL23R, AQP4, HADHA, ATM, FZD5, GABRB2, ATF4, AKAP10, GLI2, OPRL1, CD72, KCNS3, FSHR, VTN, PLA2G4D, GNAQ, CCN2, HSP90AA1, KALRN, IL1A, IL10RB, ICOSLG, NPAS2, EIF4EBP1, RAPGEF1, MKKS, CD22, HHEX, LMNB1, FLG, NR1H4, HGF, IL13, KITLG, ALK, KIF11, SGCG, ARSA, FAT1, ASXL1, HES6, ELF1, ATPAF2, PAX6, FEZ1, OSBP2, PHF19, HTR7, IPO5, F13A1, BBS2, F5, ITPR3, LCP1, EFEMP1, NPPC, DSG2, KCNJ11, AR, BSN, TNKS, EGR2, TIMP1, IRF2, TTC8, SLC22A3, ST8SIA4, IL6, CAV1, PKP1, ATP2B4, ATXN2, CD59, BMAL1, EGR1, BMAL2, DRD2, SQSTM1, CUX1, FOXP2, PROCR, CTH, PRCP, TP53INP1, CBLB, ABCC8, HTR1A, SERPINB2, TACC2, NKX2-5, RYR1, MYH6, IL3RA, ATF6, PTPN13, SOCS3, POLG, BANK1, A2M, SLC22A4, TH, THBS1, CEBPD, TNFSF10, JUND, SLC12A1, TGM2, MAFA, IL10RA, WNT5B, UBAC2, KISS1, PARP1, CACNA1H, PTK2B, FCER1G, SDHC, STAT6, CXCR3, TBP, APOB, INVS, SHMT1, LIMK2, TCF4, TNFSF13B, ADA, SSTR2, LAMB2, GDNF, NR0B2, CPS1, CNTN2, C1QC, MT2A, IRF5, CD55, LCP2, CCR1, CRX, IFNAR2, MYL2, GALNT2, FDFT1, GRIA4, RELN, TMEM67, TFRC, OGA, NDP, FUS, TNFRSF11B, IL2RA, VIPR1, IFNAR1, NPR1, MEGF10, TRIO, WNT1, EGF, FBN2, STAT3, SDC4, VAMP8, GUCA1A, SLC4A3, DSP, IDO1, TLR3, TNR, RUNX1, HRH2, GPC5, PTS, CSTA, LTBP4, SLC1A6, DISC1, CETP, SLC2A4, AHRR, MSX1, ATP6V1B1, SELL, GAD1, TRA2B, F13B, ALDH1A2, KCNQ1, IKBKB, PRKCZ, CNGA3, IL3, PRM1, TEK, ELP1, DAB2, NGF, COL9A3, CSF2RB, UNC13D, NPY, PRKCH, KAT5, ITLN1, DOCK9, HOMER2, TCIRG1, ADRA1A, PIK3C3, CYP46A1, KLK1, ID3, BMPR2, PCDH15, CFL2, ETS1, PTPN22, MIA3, CHRM3, FGFR1, CRY1, S100A10, GRB10, SERPINE1, GNAL, UFD1, PPP1R1B, AIMP2, SEC16B, RXRG, STMN2, LIPC, RAD51, IL1B, CHMP4B, COL1A2, KCNE4, COL18A1, XBP1, ANK1, KDR, HFE, TLR10, LPIN1, IL15, GRPR, DIABLO, ACSL6, CFH, ALDH1A1, ADAMTS5, SOAT1, CALCRL, CCL17, FYN, GFI1, CLDN5, MMP13, IL4R, NPHP3, LTF, KLKB1, NLGN3, RUNX3, CXCR4, TLR8, MYH9, CASP9, CEACAM1, UNC119, APC, IMPDH1, TNFAIP3, PPARGC1B, OTC, SDC2, NEUROD1, JDP2, SH2D2A, CD48, CLEC4M, LCAT, GRIA1, AGRP, SH3GL2, PKN2, NFKBIA, UBE3C, BLOC1S5, SLC22A12, COL4A4, TP63, KCNJ2, WNT5A, IL5, PLXNA2, DAZL, ATP1A1, RAPGEF4, ACP1, PDGFRA, ECE1, SLC14A2, SLC40A1, LHCGR, RENBP, CYBA, IGFBP2, EPHA2, DUSP12, WWOX, ASAP2, OXTR, DNM2, SREBF2, PBX1, AGTR2, CDK7, DYNC1H1, VLDLR, TCF7, CAT, ANK3, TLR2, CCL1, COL1A1, CDC6, NOTCH2, RHOB, RPE65, ACVR2A, CTLA4, SLIT2, NPHS2, KLF2, GCLM, TCN2, SLC6A1, NRP1, TFAM, PTGS2, GSK3B, ITGA9, TNNI3, GSTA2, SCAP, LDB3, RGS4, INHA, CXCL5, SERPINC1, LPAR1, CACNA1F, MYO1C, SERPINE2, SCGB1A1, UBL5, CFTR, MAP3K8, PROC, ERG, NDUFAF3, H6PD, NPHS1, ITGA8, GLP1R, FGFR2, MYL3, UBE2L3, NRF1, MME, PTGES3, APOA1, LDLR, CXCL12, CAMK2A, INPPL1, MAP2K5, FCER2, THPO, HBB, SIX3, TRIM21, IL33, ROS1, IRAK1, PLEKHA1, CACNG2, FASLG, JARID2, PRKN, CD46, GSTO1, SOST, WT1, HDAC9, CD86, DLX1, NLRP3, HTR6, CXCR1, GCA, MAP3K5, POU1F1, AKAP13, NOD2, GSTM3, GHR, IL18RAP, XRCC4, PIP4K2A, NDUFS7, PAK3, TNFSF11, RARB, ICAM1, FASN, PRL, PRSS3, PLAA, FGF2, DPYSL2, VEGFD, IL1RN, PSMC3IP, LTBR, CHD7, GIPR, KLRD1, MCF2L, PTPN11, JAG1, EIF2B3, CCL13, GRIA2, LIPE, RPGR, MAPK1, MYO9B, CD274, IL7R, SPARC, SOX10, PDE2A, CHRM2, PAX2, MSH2, WNT4, USF1, NDUFA1, CYP1A1, OLIG2, BTLA, LMAN1, CEBPB, IL10, PDE4B, DEFB1, TRAF1, MTUS1, ADRB3, SDHD, GFPT1, CD80, TRIB1, GFRA2, BAG3, TGFBR3, MYO1A, NOG, DDRGK1, CYP24A1, CXCR2, BMP7, CLOCK, RCL1, EXT2, GOSR2, NHERF1, TACR1, CDKN1B, GRM1, ABCB4, ERBB3, GRM7, ASCL1, S100A8, UBASH3B, GC, CDC42SE2, BCL2L1, CD40LG, IL33R, TXN, F3, PCNT, SGCE, TNFRSF11A, PDZK1, PCK1, ADRB1, TCF7L2, NFKB2, COL11A1, NRXN1, SORBS1, FGFR4, TLR7, NR1H2, MYO1G, TPM1, LUM, DUSP1, NOTCH3, PUM3, MAPK3, DNMT3B, ZMIZ1, NPY5R, SOD1, ATG16L1, MEF2C, HHIP, SLC9A3, FCGR3B, AKT1, PAFAH1B1, PTPRU, IL6R, NOS3, TIMP3, LGALS2, DKK2, OPRK1, CTF1, JAG2, PHF8, PDGFC, VRK2, GSTM1, CCL26, FLT1, MTHFD1, TNFRSF13B, MSX2, LRRK2, IGF1R, MEF2A, TRH, F8, SCN2A, USP9X, TIMELESS, IL18, KIF2A, IRAK3, TGFBR2, RUNX2, FGG, ACTA1, FGF1, SHC1, PSEN2, STIP1, TRPC6, TRADD, SORT1, C1QB, ADSS2, THBS2, PLAU, RRAD, ERC2, DSCAM, SCNN1B, CLINT1, ME2, USH2A, DAP3, CTNNBL1, PBRM1, CTSD, FGF5, GLUL, TGFB2, NQO1, RALBP1, MSH4, COL9A2, TERF2, CD44, PLAT, RTN4, PDGFD, WNT2, ACACB, DMD, GCKR, TOMM40, LEP, PKD2, HNRNPUL1, ZFAND6, PRKAA2, NR1I2, KIT, COL17A1, KIF24, P2RY2, TSSK4, IL13RA1, SLC9A1, ATR, TLR6, PTAFR, P2RX7, DCAF6, TIMP2, ST8SIA2, LPCAT3, CACNB2, ATN1, TPH2, ADORA1, PSEN1, MADD, PSTPIP1, CCNA1, IFI16, IL27, IL11, SLC2A1, PPIA, MBL2, PIK3CB, MAF, IL16, FCN2, C4BPA, MERTK, ACE, KLRC2, PAH, PTPRZ1, ITGA2, CIITA, FABP4, FDX1, FOXC1, PEA15, HSPA2, ADRB2, PLA2G4A, AOX1, PRKRA, ISL1, CACNA1D, BRCA2, ENPP1, PTH1R, NOS2, MMP8, RFC1, SOCS2, RAPGEF6, MYLK, SLC4A1, BCL2, VAV3, SIGIRR, NR5A1, HMGCR, CSNK1D, AP3S1, ATP1A3, ARX, FGB, PLN, FGA, CD1A, BBS4, DSC2, TBX5, HNF4A, ACTC1, TRPV4, CHUK, KCNJ3, AMBP, CYP2B6, SIGMAR1, GAS6, RPL5, HK2, FN1, KLF5, XRCC1, ARHGEF3, VEGFB, APH1B, PMS1, SMAD3, TGFB3, APOA2, GUCY2D, PLTP, KCNJ8, CD209, BRAF, MED15, SERPINA1, NDUFAF4, CARD9, ABCC2, YWHAB, ADIPOR1, NPY2R, GNAT3, GDF9, FLNB, ORMDL3, FCGRT, CREB1, MMP7, VAPB, FKBP4, ADCY9, CSF3, KIF5A, HLA-DRB5, BBS9, DUSP6, CCL22, C3, IAPP, TSLP, STAT4, KLRC1, BRINP1, CD3E, FOS, AKT2, RGS1, CDC25B, STX1A, KANK1, BCHE, PTPN2, MMP1, SELP, GCH1, CSF2RA, C7, INSR, DSG3, EGR4, BAZ1B, PEMT, LAMA1, GNAS, PTGES2, SNAP29, PLCE1, JPH2, TNNC1, NTRK3, CFI, KPNA3, JAK2, PRKAB1, GATA2, SGO1, ERBB4, CHRNB1, GRIK2, ATP1A2, RGS2, NELFCD, TNIK, UGT2B7, PPARG, VSNL1, DCN, INS-IGF2, GRIN3A, RGS14, APOL1, CDKN1A, AGT, BMP2, PI4KA, HP, CST3, GRAP2, ARRB2, EDNRB, EDNRA, DUSP9, SMAD9, NDEL1, EPAS1, TRIB3, PER3, GSR, HSPG2, SLC6A5, WNK1, POU2F1, SPP1, SPATA2, PSMB10, CD14, ICAM3, GSTM2, GDF5, POLE, REL, PVR, KLF11, GAD2, IFNGR1, G6PD, CASP1, SSTR5, PITX2, LAMC2, VCP, CACNA1A, SNAP23, FIG4, MAP3K1, SNAP25, CCND1, TCP1, GOT1, ETFA, NCAN, CD36, HPRT1, PARK7, GSTP1, MPZL1, CTSS, TNS1, SCN1B, CAMK4, FURIN, LEPR, CCL2, HERPUD1, TSHR, NRG1, ALOX5AP, KLF16, PGR, CD40, CIT, RPL10, ARVCF, PALLD, F11, SELPLG, CDK2, CDKN2B, HTR2C, TLR9, REST, IL6ST, CDK5, SCP2, TBXA2R, TFPI, NOD1, PEX10, MYO1E, CABP4, SERPINI1, GJB2, CXCL8, EIF2AK2, P2RY12, HOXA10, TOR1A, LRP5, F12, PCSK9, TAC1, MAPK8, CRADD, GCK, KCNB1, CDKN2A, CYP2E1, AIP, ATXN1, KBTBD13, EDN1, IL21R, DDC, TYK2, MYO6, P4HA2, MED23, NDUFS1, PRKAA1, PRKG2, CRP, IRS2, IRF8, ATP5PO, CD4, TG, CXCL10, F2R, XK, MPHOSPH6, BMP6, GATA4, SREBF1, MYH14, QKI, SLC11A2, PREX1, ACTA2, PBK, ADCY6, IL18R1, CD1D, CSF2, VWF, BACE1, GCG, SNCA, CPE, NET1, THRB, FOXL2, NUMBL, TNFAIP6, APOC3, IL2RB, NTF3, MAGI2, ANXA5, MYO18B, NRIP1, RAC1, LRP6, CXCR5, TERT, PTPN12, ACE2, GYPA, GNB3, SH2B1, PDE8B, ERBB2, S1PR1, HTR4, GRIK1, VCL, SPRY4, RASGRP1, ARAP1, NR3C2, PER1, NR3C1, NPHP4, ENO1, DMPK, CHEK2, IREB2, VHL, SLC1A2, FOXP3, CSTB, RBM19, PLA2G4C, COL4A1, HBA2, MC4R, ATIC, CALCR, HTR1B, ANXA1, ITGA2B, CR1, PPP1R3A, LRP1, VTCN1, CDK4, SGK1, TAF4B, PTPN1, CBS, ACTN2, GYS1, CPB2, EIF2B4, ABCA1, CRYAB, COL4A3, HIF1A, AHR, RORA, STAT2, ACHE, CREB5, CEP43, DMC1, SCARB1, STK11, CD247, PLCG1, ANGPT2, TCAP, ADAM12, FBN1, VCAM1, FADS2, SRR, MED12, DHFR, SLC22A1, ARL6, MAPKAPK3, PTPRD, DLK1, ANG, GJB6, BIK, MGMT, REN, NRG3, PKNOX2, LDHB, KIF3A, PDGFB, INSIG1, JAK1, PYCARD, SLC22A5, TSPAN12, NSUN2, CSNK1E, DLD, TP53, IL18BP, PIK3CA, LRP2, ICAM4, PDE4D, RBMX, RPS6KB1, CDH15, SDHB, ATF2, PRKG1, PPP1R3B, RPGRIP1
Column: 13073_2015_212_MOESM1_ESM.xls-Sheet1-GENE

Paper: PMC4557825
